Gene lists read by software from the paper's tables and supplementary files (Rummagene). Names were converted to human gene symbols, whatever the organism studied; row order is not kept.

Genes (190): DUSP1, MZB1, RSL1D1, CD69, VCAN, DUSP2, HLA-DMA, SAMHD1, FOSB, CDKN1A, VPREB3, TGFBR3, LEPROTL1, FAU, EIF3E, MEF2C, GZMB, ITM2A, DNAJB1, FCRLA, CD8A, NKG7, CD79B, GPX1, TIMP1, PTGDS, KLRD1, SPON2, MYOM2, GZMM, FLT3LG, SAMD3, JCHAIN, NCR3, AQP3, CD6, PPBP, BACH2, PF4, TTC38, PRDX2, LMNA, KRT10, PBXIP1, GNPTAB, CMC1, TCF7, SMDT1, GK5, ST13, FOXP1, FCER1G, IL2RB, IL4R, TMEM123, CD74, CD8B, NOP53, TCL1A, TUBB1, FCRL6, JUN, FOS, H1-4, CD79A, CTSW, CPVL, PILRA, SELL, ADGRG1, LEF1, NIBAN3, CCL4, BANK1, KLRB1, S100A8, FGFBP2, LGALS3, UBE2J1, GZMA, ZNF683, S100A11, YPEL5, KLRG1, CD55, S1PR5, BHLHE40, TNFAIP3, RGS10, HVCN1, NR4A2, SARAF, ZFP36L2, CLIC3, HBB, CSF1R, NPM1, HLA-DQA1, HLA-DPA1, AOAH, CCL5, MARCHF1, PPP1R2, CD14, IL7R, APOBEC3G, RALGPS2, MYADM, PIK3IP1, GYPC, SLC2A3, KLF6, CAMK4, NFATC2, KLRF1, FCRL1, TYROBP, DDIT4, CSTA, MCL1, MS4A1, CLEC7A, PLP2, ANXA1, NFKBIZ, EFHD2, SH2D1B, MAL, BTG1, LILRA5, SERPINA1, PNRC1, CD83, S100A9, IRF8, STK17A, TBX21, FCGR3A, AFF3, IL1B, GZMH, ZEB2, COTL1, VIM, CXCR4, NOSIP, CST7, STX11, C12orf75, LYZ, MAFB, HLA-DQB1, SWAP70, RHOC, GZMK, NDFIP1, CCR7, CXCL8, G0S2, S100B, ITGB1, PLPP5, GNLY, LTB, HOPX, EEF1B2, PRSS23, ZYX, FCN1, ATP5F1D, MGAT4A, TUBA4A, SYNE1, RHOH, HLA-DMB, IGFBP7, CX3CR1, LDHB, SBDS, FCER2, S100A12, HLA-DRA, C12orf57, PPP1R15A, HBA2, C5AR1, FXYD5, WDR74, ABLIM1, PRF1
Column: DataSheet_1.xlsx-Sheet1-Gene_symbol
Caption: featured genes of each cluster were displayed in the heat map (Figure 1F and **Supplementary Data 1**)  Click here for additional data file

Genes (430): IRF8, PLAUR, FCN1, RGS2, SYK, ITGAL, UBE2J1, PYCARD, ALDH2, GZMA, CFP, PAXX, IL32, CSTA, FGFBP2, CTSH, C1orf21, CYRIB, ADK, MAPKAPK3, HLA-DPB1, S1PR5, RPS29, LGALS3, ALOX5AP, SRGN, KLF4, JCHAIN, ADAM28, S100A6, SP100, IDH2, ARHGAP15, SWAP70, FTL, TLN1, MARCHF1, WDR74, MYO1G, KLF6, SAMD3, GNPTAB, ACTB, NDFIP1, GNG2, MYO1F, CMC1, STOM, MYD88, PRKCH, LITAF, GIMAP5, ADGRG1, LILRA1, SCP2, CXCL16, PPIB, LGALS1, LGALS9, TNFRSF1B, PPT1, NFKBIZ, TAGLN2, SYTL3, PRAM1, BANK1, CD3G, FYN, PDLIM1, MAL, CDK2AP2, TNFSF10, VCAN, TGFBI, FCGR2A, MYL6, TALDO1, PTGDS, PLEK, FCER2, KLRF1, SH2D2A, OAS1, CPVL, STX11, GZMM, AOAH, PPP2R5C, FLT3LG, CD82, C5AR1, VASP, S100A12, GPX1, SLC75A1, ARPC5L, FCMR, RAB31, PSAP, GLUL, SYPL1, TNFAIP2, EIF3E, BEST1, DBI, SMARCB1, LSP1, HOPX, TCL1A, RAB24, TCF7L2, POU2AF1, IL4R, PTGDR, HERPUD1, FGR, AHNAK, JUNB, CYB561A3, CSF3R, PRSS23, CD5, TCF7, RNF130, ZNF385A, CARD16, HLA-C, TGFBR3, CD79A, CTSB, TMEM176B, HSPA5, RAB11FIP1, KLRC3, SNX2, MPEG1, HVCN1, LEF1, BTN3A2, HLA-DRB1, HLA-DRA, CD8A, PRMT2IP, MEF2C, ITGAM, AQP3, YPEL5, CD300A, GRB2, CSF1R, IL10RA, CDKN1A, SYNE2, BCL2A1, JAML, MSN, ZFP36, FYB1, LDHB, NR4A1, ADA2, SIGLEC10, LILRA2, CD244, C12orf75, RORA, RHOC, NINJ1, IL1B, PRF1, CD53, PPP1R15A, CST3, RPS20, GRN, BHLHE40, LTB, POLD4, CAPG, GNG7, BLVRB, MACROH2A1, FGL2, DHRS7, C19orf38, PPP1R18, HLA-DRB5, AKAP13, KLRB1, MS4A1, PILRA, TFDP2, TNFSF13B, IL7R, RHOA, GNLY, CD74, GZMH, CD99, SLC7A7, CD19, YWHAQ, SELL, LILRB2, CD300E, CD55, RAP1B, CST7, LILRA5, NAMPT, PPP1CA, ASAH1, LYST, NOSIP, PRELID1, STK10, CD27, LTA4H, CTSC, IFI30, ADGRE5, TSPO, FCRL6, TCF4, IL2RB, TPD52, ADISSP, FCRLA, UBB, NCR3, RPS2, S100A9, MTSS1, PARP1, FTH1, CIMAP1B, ABI3, PIK3IP1, MS4A6A, CD302, TKT, BTG1, IER3, MCTP2, APMAP, HLA-DPA1, CD14, HSBP1, CYBA, EAF2, PTPN6, GZMB, TAP1, IFITM3, ITGA4, CD68, NHERF1, H1-4, LILRB1, NKG7, SLC31A2, MT2A, CD247, TC2N, MTPN, LRRC25, ATP6V0D1, S100A8, NIBAN3, ZYX, CD3D, CTSW, HLA-DQA1, LYN, MNDA, EZR, CLIC3, CD83, SH3BGRL3, RILPL2, SP140, TNF, KLRC1, EREG, HCK, HLA-DMB, LYZ, HLA-DQB1, KLRG1, COTL1, CYBB, PRKCB, RNF213, VMP1, ZAP70, CALR, SERPINA1, IGSF6, KLRD1, ZBTB38, PDIA3, CD8B, TBXAS1, CD63, SYNGR2, FCGR3A, STXBP2, ATP2B4, RGS10, TMEM123, AIF1, POU2F2, AFF3, AKNA, HMOX1, RPL36A, G0S2, HLA-DMA, SPN, ZFP36L1, IFITM1, RCSD1, CAMK4, CFD, SAT1, CIAO2A, SH2D1B, ITGB2, PLPP5, TPST2, SOD2, MAP3K8, NPC2, CAPN2, VSIR, LGALS2, PYHIN1, ZFP36L2, EFHD2, CHST12, ARL4C, CCL5, HSP90B1, ANXA5, LCP1, ARPC2, AP1S2, NOTCH2, NOP53, ARPC3, BID, CTSS, SLC2A6, FCER1G, S100A11, CLIC1, ZEB2, PTPRE, SLC11A1, SPON2, SGK1, OAZ1, ACTN4, PLAAT4, CEP78, WARS1, SASH3, SYNE1, CD2, ATP2B1, CPPED1, DIP2A, RALGPS2, DSTN, TIMP1, TYROBP, MBP, ITSN2, MS4A7, REL, AGTRAP, MAFB, CUX1, CLEC12A, S100A4, PFN1, BLK, GNAI2, ATG3, TCIRG1, RPS26, CXCL8, NCF2, FLNA, CCL3, DUSP6, RAB29, UNC119, THEMIS2, FCGRT, RUNX3, CD37, APLP2, NCF1, VPREB3, LYPD2, LEPROTL1, MZB1, HCST, DOK2, NFATC3, TTC38, MYADM, ID2, CLEC7A, CX3CR1, PGD, CASP1, LST1, SYNGR1, FPR1, CD79B, NCOA3, ADAM8, SPI1, CCL4, ITGB1, CCR7, LRP1, SP110
Column: DataSheet_2.xlsx-Sheet1-1_represents_that_the_differentially_expressed_genes_from_a_certain_immune_cell_subsets
Caption: 117 for CD8+ T cells, 55 for NK cells, and 169 for monocyte–macrophage cells (**Supplementary Data 2**)  Click here for additional data file

Paper: PMC8382575
